Gene lists read by software from the paper's tables and supplementary files (Rummagene). Names were converted to human gene symbols, whatever the organism studied; row order is not kept.

Genes (8): TNFSF12, TNFSF11, IL18, CDCP1, CXCL11, CCL20, CXCL10, DLAT
Column: itt-14-279.nxml-Table_1-Exposure

Paper: PMC11955185
